Paper: PMC8082494
Source: Rummagene, which extracts columns of genes from supplementary tables. Genes are given as human symbols even where the study used another organism, and not in the table's order.

Column: Table_4.xlsx-Supp_Table4B_MHC-I_Output-Gene_Name
Caption: ubiquitin-protein ligase RNF213 (RNF213), poly [ADP-ribose] polymerase 14 (PARP14) and Protein NLRC5 (NLRC5) ( **Supplemental Table 4**)  Click here for additional data file
Genes (2103): NUDT21, GAPVD1, CCDC9, USP9X, ACY3, TK1, N4BP3, HSP90B1, ORC3, TOB1, WDFY4, SMC4, DNMT1, NDN, RPL32, FH, OGFOD3, PSMD6, ZC3HAV1, CTNNBL1, RPAP1, HIBCH, RASSF3, ACVR1B, MYO1G, ZNF202, INTS3, ALKBH5, CAB39, SUGP2, CR2, RELB, DNHD1, NUP153, NCKAP1L, OGT, NIP7, KLHL21, IMMT, APPL2, NOL6, POLR3K, NEMF, HSP90AB1, DYNC1H1, FAM111B, UBE2J2, CLPTM1L, ZFAND5, RUVBL2, CDKN3, STMN1, ST3GAL4, DKC1, MED10, TADA1, TPT1, BCL2A1, GNB1, NME4, HSPA8, LSM8, FAM111A, SLC39A4, RPLP2, ARIH1, AFF4, HCLS1, SF3B1, KTI12, CRYBB1, ZNF526, ZSCAN5A, SETX, DHCR24, TNFAIP1, ADAM19, DCAF1, EEF1B2, AGPS, TRMT1, PI4KA, ZSCAN18, TTK, SYS1, MORF4L1, MRM1, CAPRIN1, ZNFX1, UBE2T, MPHOSPH8, CDKAL1, COX7A2L, PRR12, CCAR1, IQGAP2, HLA-A, LDHA, DIABLO, FOXN2, ITGB7, AKR1A1, GHDC, FDPS, PKN2, FBXO5, TMED9, ANKRD17, COPZ1, DOHH, KIFAP3, ERP29, SARS1, ASNS, ARMC8, LMO7, TNFRSF17, HLA-B, MCM7, REL, PSMD14, HDGF, TAPBP, LAMTOR2, NUDT14, UCHL3, DAZAP2, SLC52A2, LIMD2, RPL38, IRF2BP2, ZBTB7A, TNFRSF10B, RPS8, OMA1, HELLS, PATZ1, CHCHD2, RTKN, MED25, ATP5F1A, MYL12A, SAP18, BUB3, PNMA8A, MPST, TRAM2, TGIF2, RPS7, SAMSN1, N4BP2, MTCH2, UQCR10, UBE3C, KMT2D, NENF, LPIN1, DPP8, CCT2, SLC35F5, SMARCA4, ALDOA, BUD31, SIN3B, PLRG1, NIN, XPO4, QRICH1, UBA5, HARS1, MEA1, TRAF3IP2, RNF213, STRIP1, ANKLE2, F8A1, AGPAT2, CABLES1, HNRNPA2B1, CDC25B, MICU2, ARFRP1, PAN2, RABAC1, MYDGF, S100A10, UTP14A, PMS1, BTF3, MIS18A, TNKS, WDR41, EIF2S3, TMEM214, CCNE2, TMPO, VPS13C, PYCR1, ATP6V0D1, NDUFAF7, WAS, MCCC2, TRIM22, ARHGAP30, TOMM22, CPSF4, MFN2, NDUFA13, UCHL1, POLR3A, RPS6, TRMT61A, SLC25A17, APOL1, ENC1, EHD1, UBQLN1, CHMP1A, SLC38A12, RPL7, C21orf91, ERI3, KIAA1586, PAX5, ZNF75A, DYRK4, ABHD17A, CDC6, POLQ, KLHL42, PRELID3B, APC, CHD4, NDUFAB1, PRKAR1A, DNAJB1, FAM120A, POP1, EFR3A, NRBP1, DDX27, TPM4, NAGK, B2M, MS4A1, COPS7A, STK10, RSU1, RAD50, PGK1, CSE1L, CRLF3, RBM38, PPCDC, ECH1, ATG13, RPL39, PSMA4, CDR2, FKBP11, ACTR2, SETD2, MTF2, THEM6, ZWILCH, TRAPPC4, SLC35E1, GLYR1, AIFM2, KIF22, PSMD13, MTR, URGCP, STX7, ETFA, DAPK3, SGSH, ISG20L2, ZBTB33, TEDC2, HLA-DPA1, CD22, RASSF1, SOX12, COPS5, CHST14, TBK1, DPH2, HPS6, SKAP2, CORO7-PAM16, KIF5B, PPP4C, ZMPSTE24, HLA-DQA2, RNPEPL1, KIF2C, ZNF814, CCNQ, LHFPL2, CD99, UBAP1, RPTOR, AIP, PNN, OGFOD2, CREB1, NCDN, COPS8, CDK1, INO80B, RPL35, HCFC1, JSRP1, RFWD3, POLE2, UBL7, XPO1, TGDS, WASHC4, SYPL1, BAIAP2, IMP4, SURF2, EEF1G, CREB3L1, PIGU, DEGS1, MRPS5, RIOK2, TAF5L, CRYZL1, CENPM, ABI3, CIP2A, IGFLR1, CSTPP1, TSR3, CDC123, SERHL2, HLA-DRB3, GATC, SLC25A32, SOX11, SEC31A, RMDN1, HEXB, PUS3, EIF3I, POC5, GANAB, ARHGAP15, VPS13B, RPL7A, UNG, UNC119, ODC1, PGAM5, SLC43A2, TRIM21, TENT5C, SLC71A2, REST, MAN2C1, GNAI2, TRIM11, MARCKS, CASP3, TLE5, CFLAR, PDCD11, KDM5C, SEC22B, HSDL1, ALPK1, CUTA, SPAG5, UBE2QL1, APPBP2, DDX51, RPL21, ANKRD40, METTL13, HYLS1, COQ2, FLNA, PRMT3, XPO6, SMC2, TTC4, DMAC2L, ATP10A, RNF41, DAD1, PKMYT1, PSMD8, POLR2E, SORL1, SSBP3, P2RY10, WNT5B, CAD, RPS3A, TOX4, CDCA8, CPSF2, RPL36, PIM2, UBE2L3, ESCO2, KHDC4, CHMP5, MCM3, TP53BP2, SPATA20, FOXRED2, SNRPF, ATP5MC1, MAPK13, TMC8, EZR, DPYD, TUT1, CDCA7, NIF3L1, FBXL6, TRIM26, RPS17, PFDN5, ETFB, SRSF10, ZNF274, ZNF770, CNPPD1, SEPTIN1, PSMB10, POLR1E, PRKAG1, DDX39A, AP2A2, MNS1, SEC61A1, RTKN2, PSMA2, GPAT2, TBC1D9, CLEC7A, NUMBL, TAF6, TTF1, TMEM131L, AVEN, DPP3, ATP5PD, BLOC1S6, STK11IP, TRIB1, STS, STT3A, PNRC2, TRAPPC5, EIF3L, SEC24C, ANGEL1, RPP38, SH3GLB2, MTBP, RSL24D1, ERCC3, PROP1, PIK3CG, GIPC1, ZC3H3, IP6K2, ALG13, SRPRB, SMARCA5, WDR19, DOT1L, EFNA4, PGP, PHB1, HMGCS1, CKAP2, CLTA, GAK, SERBP1, IGF2R, TCF12, COG1, TAGLN2, OBI1, KMT2A, PSMD4, TRIM4, NQO1, THOC6, SP140, UTP23, NFATC1, RPL19, LIN52, RAB7A, BAG1, MCM5, TFB2M, NPEPPS, SUPT4H1, EEF2, LY9, RPL15, GLG1, NSUN2, AAGAB, ESPL1, CMTR1, MVP, DDX52, DHX34, AARS1, HLA-DRA, RUNDC1, RRAGC, TUBGCP2, SIMC1, ANP32B, PFDN6, PTCD3, RANBP10, LRRN1, ARL6IP6, SPEN, VPREB3, TARS1, GNL3L, LAMTOR1, SAE1, TIMM17A, MCM4, RTN3, VPS29, EXOSC1, STK17B, UBE2D3, TMEM50B, GMPPA, NASP, IGL, HECTD1, SLC25A5, WFS1, ROBO1, UTP11, BLCAP, NAPSA, PIM3, USP46, SMARCC1, CPSF1, WTAP, HNRNPA1, RAC2, ADPRS, AKIRIN2, TUBA1C, WDR3, PPRC1, INTS4, HINT1, MAPKAPK2, NAA20, CTSH, UXT, EDEM1, PDSS2, TMEM18, GANC, CNOT1, MCPH1, CTDP1, NLRP1, ZNF281, LY6E, TUBG1, CECR2, AKAP17A, RPL13, TMEM154, RBM39, COPB1, SLC25A52, ZBTB21, PPP1R15A, ELOVL1, WSB2, RPS3, MAGED2, WDR75, NUP98, SWAP70, KDM4A, ALYREF, EIF3H, EEF1E1, ALDH16A1, TNIP2, PDCD5, CKAP5, CXorf38, MRPL51, TIPRL, EIF3E, SETD1B, RAB3GAP2, SNRPE, CYLD, SCLY, DCTN4, SETD5, EIF3G, SGSM3, IST1, HMG20A, KLC1, BLOC1S1, NUP93, SPATC1L, ATXN10, CBS, HNRNPL, DARS1, TIMM23, CBX2, RCN2, SIPA1, NHP2, RPL23A, ECHDC1, FIS1, HNRNPM, COPE, FZR1, INTS5, NELFCD, UTP18, KRR1, NPC2, CTU1, DCTN1, PRRC2B, HSPA2, LRRC20, TROAP, TRIM56, PPP6C, LLPH, VPS35, NRROS, MARCHF5, ZC3H7B, TARBP1, KPNA1, EXOSC5, PYCR3, SP100, H2AX, LHX2, BCOR, GPR85, YWHAB, MIIP, TEX10, SC5D, PARG, MREG, ZHX2, COPS6, EIF3C, WWOX, TMX4, MYBPC2, IFI30, LAMTOR4, ATP6V1H, OXA1L, RPS11, DLGAP4, VPS41, NLRP2, PML, CTNNA1, RASGRP1, TRDMT1, AMFR, NTHL1, SRP19, RELCH, CHAF1A, DAAM1, NBN, SCYL2, YIPF3, HVCN1, TRIM27, BRIX1, PLEKHH3, LUC7L2, MGST3, CSTF2, TBCC, TRIM34, HUWE1, FTSJ1, NFKB2, ATP5F1C, CASP8AP2, NUP133, SMN1, PAQR4, SLC39A3, ESD, TARS3, DIS3, HDLBP, DDB2, MAD2L2, AK9, ANXA2, DCTN5, ANAPC16, SNAP29, ADAM17, SRRM2, SFI1, FOXP1, CHEK1, FLOT2, ELF1, ACD, TRIM5, PSMD3, TIMM10B, TIMM8B, AURKB, CHCHD5, UBE2G2, SMTN, YTHDC1, WRN, CREM, SGCB, MEF2B, PSMB5, PDIA6, ACTR6, VDAC2, USP22, HIVEP2, XRCC3, MAPK1, ADIPOR1, NDUFA9, INTS6, EP300, BTK, ITPR1, RPS4X, GNPAT, SREK1, HMMR, RPS29, PDGFA, SEPHS1, TMEM9B, RAN, PLXNC1, CHST11, CLNS1A, ELOVL5, PNPT1, DPYSL2, RBBP7, ITPK1, RPL24, RPL7L1, ZCCHC3, ALG8, HMCES, DHPS, LYL1, CYRIB, H1-5, KIF20B, DNTTIP2, SMS, WNK1, TERF2IP, CNOT10, BACC1, WDR18, SGPP2, ANAPC7, PPP2R1A, DCTN3, ZNF106, ATP8B2, COX7C, CHD2, RFC2, MAZ, ETS1, PLA2G12A, DDX21, P2RY8, UTP15, ANKRD27, ELMO1, TSR1, NSMCE3, FOXM1, ZNF749, GTPBP10, THADA, RRM2B, PSMB6, CPD, JUNB, AP3M1, NARS1, H1-3, HNRNPK, NUDCD3, NFKBIA, GTF2H2, YBX1, BRCA2, SLC38A10, RPL10A, NOS3, PSMC4, FCHSD2, DDX5, HTATIP2, LETM1, PIP4K2C, CXCR4, CLIC4, KEAP1, CSNK2B, MAD2L1, MLX, PRDX5, EIF2AK1, BOP1, PEDS1-UBE2V1, DOCK10, ARFGEF2, SMU1, PIM1, ATP6V1C1, SELENOH, PSIP1, HNRNPUL2, ATAD1, VDAC1, NCAPH2, SREBF1, SDCBP, TMEM177, NSMCE1, FBXO21, UBA2, LPXN, RPS14, GUCY1B1, CHD8, CYCS, MIF, BCL2, E2F4, UCKL1, PARP4, UTP20, AFG2A, PSMD7, CYBB, PPP1R9B, CUL4A, HIRIP3, H4C11, TRIO, TFRC, PSMA1, HSF2, RPS23, TTC17, RNASEH2C, BRF1, POMK, ADRM1, SNRPB, RPL5, SMC3, PYGB, FGFR1OP2, AIDA, NEIL3, PES1, HLA-DQB1, TNFRSF13C, MT-ND6, RIOX1, CCR7, RMI1, ELOB, SLC44A2, STK17A, ARFGAP3, FUCA2, BUB1B, LENG1, STRAP, RAD23B, MKI67, IFFO1, LCP1, CCT5, PLEKHB2, TYK2, NOP16, SGF29, PFKM, TTI1, EIF3B, ASPM, UBE2C, ABHD17C, RTF1, EIF2B5, EID1, ISG15, NPEPL1, TMEM161A, DNAAF5, ILRUN, RPL30, AATF, CENPN, KIF14, GEN1, MT-ND5, FADS1, CENPA, CDK11B, MIEF1, REC8, GCSH, CENPF, PEG10, BAP1, MIS18BP1, MRPL20, RBM42, CCT8, THG1L, TXNDC5, FHIP2A, TDG, C12orf57, HMGCR, RAB18, RPF2, ATP2A2, USP11, MCTS1, NCAPD2, TMEM14B, EEF2KMT, JMJD8, SBNO2, SLC6A6, PAIP2, PSMA3, TKT, INO80E, RPL18A, TOP2A, TMEM69, NARF, PARVB, FOXJ3, SUPT16H, MAT2B, TBXAS1, POLR1B, ELP2, CCDC50, NOLC1, STAP1, MTREX, ATP6V0C, MGRN1, HP1BP3, MICOS13, YEATS4, DOCK7, GBF1, GABPA, RFC3, HLA-C, RECQL4, TOMM5, DDX49, BTAF1, SF3A2, IPO9, MARCHF7, TRAPPC9, DERL1, FBXO34, CREBBP, SNAPC4, RPL31, ARCN1, SPG21, CDC34, STYXL1, TIAM2, ZNF557, HPS4, PCLAF, GSK3A, CALR, DCXR, PARP14, TTC7A, RBM15, IRF4, HDAC2, VPS45, EED, AP1B1, CHMP2B, LY75, EPM2AIP1, CDK2, DHX57, CLEC17A, ADD2, NFYC, TTC13, TCAF1, KLHL24, HLA-DQA1, MRPL24, PSD4, PSMD11, EMC8, EIF6, ARL14EP, COPA, WDR46, JUND, NOC2L, EXOSC6, GTF2F2, NT5DC1, RPP30, UBTF, ZFP36L1, YPEL5, HNRNPU, ANLN, SNX5, PPA2, RPLP0, CELSR1, CYBA, RPL23, NDUFAF8, MBOAT7, WARS2, OAZ1, CASP2, PRIM1, NUDT4, KRIT1, SMARCC2, DUT, LAS1L, CDK17, GNL3, ABI1, DCAF15, HNRNPC, TMED2, FEM1B, INTS7, TMEM41B, AAMP, TLK2, HES1, KPNA3, DHX9, NDUFB5, CLIC2, SUV39H2, TMX1, KMT5A, PSMG2, NUP160, POLR2G, RAMP2, CDK12, ERN1, AP3B1, TRIM72, TOR3A, DNTTIP1, VAC14, MCM3AP, CACNA1A, TMEM209, H2AZ1, PRPF8, PUM1, ID3, STIP1, NOL11, ARID1A, MACROH2A1, RECQL, CD70, NUP155, AP3S2, SRP72, HERPUD1, RFXANK, PHPT1, PDIA4, ZNF26, TOR1B, TTI2, ESYT1, LDHB, AK2, IMP3, ATP5MC3, KATNB1, HEATR1, ALKBH6, FERMT3, SRPRA, IRAK2, SLTM, SRGAP1, WDR43, TLR7, YTHDF2, ATF7IP, TM9SF2, CSTF1, GRWD1, KDSR, LONP2, TCEA1, SETD7, EIF3F, CEP76, MRPL21, SMCHD1, TP53BP1, CPNE1, MDN1, ATP5MG, ZNF296, LAPTM5, RSL1D1, CDCA7L, DXO, MARCHF6, POLR2H, AMOTL1, SIVA1, MSH2, BLOC1S4, H1-10, SEC61B, SIAH2, FCHO1, HAUS1, SSR4, USP39, KLF10, TFIP11, JKAMP, SNX14, MRPS6, RXRB, ALG3, MTA2, CDK5RAP3, BCAT1, SSR2, ASMTL, PACS2, PJA2, RPRD1A, PSMD12, RGS14, AFMID, TPGS2, RIDA, UBXN4, PIF1, FAM53C, LIG1, DOCK8, RRP12, PDXDC1, PPAT, HACL2, AP3D1, DUSP11, DDX1, STARD4, PRRC2A, CD53, PITPNA, ATG4C, ABRAXAS2, PRPF6, NCAPH, CCDC47, RBM14, CCNB1, DPM1, PSME3, BNIP2, EIF2B4, SPTY2D1, ZSCAN25, SUSD3, IKBIP, SCAND1, ZDHHC8, TELO2, RASAL3, PSMB9, EIF2S2, TRAIP, SUPT6H, ABT1, BLK, ICE2, SPAST, MLEC, COG5, NDUFB4, POGLUT3, ALKBH3, ACACA, BCL3, NCAPD3, PPAN, COX4I1, CKS2, PSMA7, XIAP, DNAL4, ORAI2, KIF18B, RANBP6, SOCS6, ADCY10, RPS10, PUM3, ID2, EXOC4, AQR, ENO1, VPS16, PTPRE, NDUFS6, ATRAID, SPTBN1, NACA, GFM1, STT3B, GRK2, POLE3, MT-ND2, OGG1, POLD1, TACC3, ARHGEF6, DHFR, FMNL2, RPS18, MMADHC, PIGQ, TAP1, GBP4, VPS39, SMARCD1, SLC39A9, POLA2, IER2, COP1, EIF3K, MX2, RPS2, NDUFB10, HSPA5, RIOK1, CBX5, CD79B, NEDD9, UIMC1, PPP2R3C, ZNF3, DUS2, IMPA1, RPS5, ACSL5, APOB, RBM4B, LARP1, TIMM10, ITGB2, ANAPC1, SMC5, FAU, MRTFA, LGALS9, CCDC28B, H2BC11, EPSTI1, MTX1, RNF169, ARID5A, LRRC58, SERPINA9, LTV1, PMAIP1, BTG1, DIP2A, KNSTRN, RAD51AP1, FADS2, SEPTIN9, ATP1A1, ATP5MK, HSP90AA1, GPR183, FAM86B1, DNM2, MND1, INPP5D, UHRF2, DDB1, CEP120, VPS51, PPIL2, FYTTD1, NIPSNAP2, EIF3D, FLYWCH1, GCN1, HERC2, PRPF19, TBC1D15, BAZ1A, SRP54, PRR11, MEF2C, RRM1, EIF3M, RPL18, SF3B6, EIF4H, RAVER1, LMNB1, HDDC3, RPL28, ARHGAP11A, CWC22, ZNF805, SLC43A3, E4F1, TRIM67, NAMPT, EIF4G1, RCC2, CKS1B, DEPDC1B, TCF25, DOCK2, REEP4, PUF60, NCOA1, DUSP22, SLC7A5, MRPL32, BTBD1, MYB, CUL7, CIAPIN1, YIPF2, TYSND1, OVCA2, CARNMT1, FBXO38, MALT1, NCAPG2, FARSA, IRS2, GNPNAT1, PPP6R1, ANO6, SLC35A1, RHOF, BDP1, DDX42, NCLN, SBNO1, TIMM50, PSMB4, GNAS, ZC3H8, RUSF1, PIBF1, RABGEF1, PEX3, SLC12A2, PCBP2, ETF1, RNASEK, CUL1, DHX15, PDIA3, GM2A, WIPF1, PPP1CB, PSMB2, ACAP1, CENPB, NUF2, PAPSS1, PCNA, SLC16A3, HMGB2, FRMD8, QKI, MFSD12, ATP5MC2, USP10, FAM133B, DDX24, CCNB2, TRRAP, PLCG2, RPS28, SNRNP200, TRAF1, LGALS8, ARL5A, FAIM, SYK, TNPO2, AHCTF1, MCM6, DUSP2, AHR, COMMD3, REXO4, GCDH, SS18L2, NOP58, GSDME, TXNDC11, DYM, NSUN3, FAF2, LRRK1, TRMT112, IDI1, MACF1, ATP1B3, COG8, NFE2L3, PSMC2, PPP4R3A, LMAN1, CNTRL, VAV1, PIK3CA, SAYSD1, POLR1A, UMPS, GTPBP4, TMC6, KDM4B, ELF2, RPL29, BCAS2, BCAP31, POLR2A, RPS9, MCL1, URM1, CSPP1, CD180, PCDHGC3, ARPC2, NOSIP, RPS13, YME1L1, METTL3, PCBP1, RBM19, TMEM39B, E2F8, RIT1, CD2BP2, NUP107, SCFD2, MBD3, TRPV2, ADSS2, CIPC, RCL1, DNAAF2, RAP2C, ITFG2, EPRS1, MED27, KARS1, NUP85, RCOR1, NUDC, MYO6, MED4, TMEM33, KIF11, SLC16A1, RHOH, MZT2B, NIFK, FCRLA, ERP44, PNRC1, MGST1, CENPI, LIMS1, SMARCA2, RNF114, SFPQ, PASK, COX6C, ATP6V1E1, UBE2R2, TNRC18, DTL, METTL9, UBXN2B, TBCD, CCDC138, NDC80, SPTLC1, GK3, TNFRSF13B, WDR36, CCNI, DNAJC15, USP7, PHB2, ADAP1, PAF1, NANS, DCAF13, CTSC, RRBP1, ETNK1, GTF2A2, UBE2A, TCEANC2, NUP188, PRCP, FDFT1, SH3BP1, PABPC4, ASMT, LRIF1, CLINT1, IVNS1ABP, USE1, BMP2K, ERCC1, DEK, BBS2, GUCY1A1, RNF123, RLIM, ECSIT, GGA1, EXOSC2, H3-4, EDC4, RGS2, EIF4EBP2, SAMM50, COLGALT1, NR2C2, KIAA0586, APP, C19orf53, TPM3, U2AF2, PLEK, ATP5PO, LNPEP, CD248, CCND1, CSDE1, KNTC1, MPC1, PACSIN2, CC2D1A, SEPTIN6, RNF20, TSTD2, SLX1A, HNRNPF, SNRPB2, BECN1, PRMT1, SRXN1, IKBKG, FADS3, RPL22L1, DTX1, FRG1, CHD7, TPGS1, ZBTB35, PRMT2IP, PRKDC, RASA3, CDC16, RBM28, ZMYM2, MRPL30, DNPH1, MED1, ERGIC3, COMMD8, ORMDL2, B3GNT2, ILF3, ZMYM3, SCAF11, YIF1B, ATOSA, FASN, TMEM97, KIAA0040, AARSD1, SPCS2, MORC2, KANK2, TSEN34, ABHD3, CCNF, MAP2K1, ERO1A, CWF19L2, POLR2C, EEF1AKMT4, AUTS2, PNPLA2, MAPK8, PLEKHA3, ZFR, PSMF1, GPATCH11, INTS13, UPF1, MEX3A, SLC19A1, SNX17, ZNF589, CRTC3, CRCP, DIAPH3, ICAM1, DYNC2I2, URB1, HLA-DPB1, ATP5F1B, SKIC2, KIF26B, GMNN, ZNF410, ISOC2, SLC5A6, SLC39A6, KIF15, TPX2, LYAR, NOL7, APOBEC3F, CTSD, GPN1, GTF3C5, ATXN2L, XAB2, RPS16, DNMBP, UBE2B, APOL3, STAT1, HSPB1, TRIM25, PIGT, FUNDC2, SEPTIN8, RHBDD2, KRTCAP2, MOV10, RUVBL1, HTT, NDUFAF4, WDHD1, USP24, CSNK2A1, CDIN1, GLYATL2, GSTP1, CNP, TRPM2, TXNDC9, PDPK1, OSBP, ZNF532, CCZ1B, TTC3, CIITA, IRAG2, TRAPPC2L, SETD3, ANXA6, TUBGCP3, MTHFD2, NCSTN, TOMM40, FCMR, SEC61G, PLEKHA2, HLA-DRB1, PSME1, UBE2D1, SESN1, ANAPC4, CLSPN, PSMA6, PPP2R5E, MRPS12, PSMB3, HOOK3, RPL9, CAMLG, DDX50, AP2S1, MYH9, DNAL1, BCL2L12, DYNC2LI1, DONSON, STOML2, CYP51A1, ANAPC5, CDC20, NOC4L, HIF1A, VIRMA, BRIP1, TMED3, AKAP11, TECPR2, MED8, ECPAS, OGA, XBP1, FLI1, CHKA, ABCF3, YWHAH, PABPC1, HLA-E, MAGEF1, CLN6, CPTP, HMGB1, CENPC, CENPE, ATG5, AACS, DDX54, CTNNB1, H3-3B, HSPA9, ST6GAL1, MTA1, HSD17B10, STXBP2, ARHGEF39, ARF4, U2SURP, RUBCNL, ARID2, TMSB4X, DDX46, RPF1, DAP3, SMARCE1, TOR4A, VPS25, HLA-DMA, BICD1, KNL1, ATAD2, RNFT2, BZW1, TMSB10, ZNF598, SF3B3, ABCE1, RGS9, ZNF277, PCYT1A, ELF4, RNF187, RBX1, USP19, HELQ, ANAPC2, ATP5IF1, MIDN, ARFIP1, WDR6, DHX8, ARK2N, LPCAT1, ARRDC4, RNF135, ZNF518A, AUP1, KIFC1, NME1-NME2, ZNF655, NUMA1, BTG2, YKT6, RDX, EBNA1BP2, USP5, RPL27A, HIPK3, LRRC59, PRKCB, RPL13A, MOGS, NTNG1, SMC1A, RARS1, NISCH, SYNRG, CCT6A, CLP1, MTHFD1, NCAPG, GTF3C6, LSP1, MYO9A, PPIH, PDCD6IP, ITPA, KAT6B, TAF10, FANCI, MAP3K1, PPP1R7, MCM2, ABHD17B, FERRY3, EEF2K, SMARCB1, ARMC6, PIK3R6, PARK7, ORMDL1, NDUFS5, WASHC2C, KLHL5, MED24, GUSB, LRPPRC, DDX56, MVD, RBBP4, FBL, EIF4A2, DNAJA1, EIF1AX, PPP3CA, TMEM80, RPL17-C18orf32, NUP88, TIMELESS, CYBC1, ARHGEF3, SF3B2, ELAC2, GOPC, UTP4, UBE2I, ASNSD1, SREBF2, MSH6, ELAVL1, NUP205, TRIP13, ZNF830, RIF1, DUSP14, ARHGAP17, POMP, LBR, PALB2, MT-CO2, MRPL43, MYCBP2, CHUK, MTG1, UQCRQ, DOK3, CCT3, BTG3, PRDM4, SIN3A, SACK1D, RPS25, CRY2, IPO11, CLCN7, CEP55, CD79A, ABCF2, CDT1, DCTPP1, RPL3, HLA-F, WIZ, STX4, METTL26, PPP6R3, MTMR6, LZTR1, CETN3, ZNF595, RAD23A, ANKS6, H2AC18, VMA21, PSMC3, HAUS6, PPP2CA, SAP130, NUP37, ZFP36L2, DESI2, ECD, FBXL3, SHLD1, RPS15, METAP2, RPL10, MSMO1, KLHDC2, HSCB, C4orf46, GINS1, SAPCD2, NDUFAF3, MARS1, KLC2, CDC27, DDX55, ITGAL, MKRN1, ANP32A, CREB3L2, ATR, S100PBP, EXOSC9, RPL12, SART3, EIF2B2, ZNF143, NUP210, HJURP, RPS26, DCK, PDS5A, DYNLT2B, LENG8, PSMC6, TCP1, RPA1, QTRT2, CHST7, IFT70A, MZT1, MAPK9, UBE2E1, SLC1A5, PPP1CA, NOMO1, HSPA13, INVS, KDM2B, CEP152, UHRF1, TBX21, PSME4, TMEM258, TMEM138, PRELID1, GTPBP8, COG2, SRA1, DUSP5, TIMM17B, TRAPPC12, WBP11, RPL8, RBM34, SPECC1L, DTX4, SEC62, ELP6, IDH3G, EXOC7, MGLL, ZNF581, MYL6, RPS27, SLC25A3, CCDC88C, COPG1, SRP14, DNAJB6, SCRIB, EWSR1, MCMBP, BAZ1B, DBF4, ASF1B, TCF4, PSEN1, LRRC41, CFL1, PIAS1, IVD, SCNM1, RPS24, ATP11B, CARM1, SRSF9, CDC42SE1, TRIM24, BLNK, DDX60, POLR2B, EIF5B, POLE, RPL27, SLC10A3, GATM, LAT2, FARS2, RFC1, CYREN, CPNE3, PRMT7, MTDH, ACSL4, PER1, LRWD1, UFC1, ACTR3, SKAP1

Column: Table_4.xlsx-Supp_Table4C_MHC-II_Output-Gene_Name
Caption: ubiquitin-protein ligase RNF213 (RNF213), poly [ADP-ribose] polymerase 14 (PARP14) and Protein NLRC5 (NLRC5) ( **Supplemental Table 4**)  Click here for additional data file
Genes (763): IFNGR2, SPCS2, FAM234A, CHCHD2, IFITM1, ITM2B, ZBTB41, YIF1A, ABHD13, MIA2, VPS13C, SLC12A6, CD69, CCT8, LAMP1, TRIM32, SLC39A14, ACP5, APP, ABCD3, SOD1, PEDS1-UBE2V1, ARPP19, SNX1, SRC, DNM1L, GPR183, SPPL2A, CD22, EMP3, PHB2, GNPAT, ZNF552, ASNS, RPL8, NAPA, ETF1, TUBA1C, PPP2R1A, RPL17-C18orf32, PPIE, BRI3, RAB11B, SCARB2, ESAM, RPL10, GALNT18, PRLR, RPH3AL, OAZ1, CANT1, C16orf54, ZDHHC20, ITGB1, RPLP0, APOB, LDLR, PCBP1, LILRB4, FXN, PSMA7, SELENOI, HSPA8, TTYH3, LIPG, B3GNT7, RPL28, GALNT2, TMPRSS3, TMEM127, P2RY10, SLC15A3, SDCBP, DBI, ITGA6, TFRC, SLC30A1, FLNA, SPART, CTSB, MDH1, PPP3CB, TMSB10, NOL7, SEMA4D, BMP2K, TM9SF2, PRPS2, CPVL, H1-3, RAB1A, TLR2, WARS1, PFN1, PACC1, WWP2, B4GALT1, ADAM19, ITFG1, LGALS9, AP2M1, FAM20B, SLC25A3, GORASP2, ADAM10, H3-3B, GSTP1, FCER2, CNNM3, EIF2S3, SNX11, PTK7, RBBP4, COX7A2, ICAM1, NFKB2, PDE12, ZDHHC13, MCM5, SEC24C, CSNK1G3, CFAP263, CHST14, PRDX6, COL7A1, CAT, MARCKS, RPL7, RRN3, PDIA6, ATP11C, YKT6, STX6, CSGALNACT2, CD55, ACTG2, ADIPOR1, F2, MYDGF, CLEC17A, SEMA4C, SERINC3, IL21R, HNRNPU, GALNT10, PMAIP1, VAV1, C3, IFNGR1, PPIB, SEMA7A, HLA-DRB3, CGAS, ARSA, ATP1A1, ARCN1, GDI2, CD74, GPR132, ST6GAL1, RHOH, RAP2C, CD151, YWHAB, ATP6V0D1, MEX3A, WAS, PRPF19, TP53, ACO2, PSMA1, ABHD17A, IL6ST, TMED1, B2M, ARRDC3, PTPRF, CANX, NBR1, RPS8, PCDHGB2, CDC27, SLC12A4, RAB10, B3GNT2, ROS1, ERGIC1, COPE, EIF4EBP2, DDX5, IGFBP4, LRIG1, UCHL1, PRTG, GANAB, AMN1, PTRH2, RPL31, HSPA4, ARL8A, MIF, BPGM, CTSH, EPG5, RPL7A, LRRC26, SCAMP3, GNB1, FCN1, MGAT5, CTSO, FASN, TMEM192, PPP3CA, TNFRSF10B, ATP6V0C, NEU1, SNN, NDRG3, RAB14, GPR108, ASAH1, CHRNB3, CFL1, XYLT1, EEF2, HSPA9, ACTR3, B4GALT5, HLA-E, CD79A, ERP29, MANBA, GNAI3, RPL3, APLP2, EIF6, SLC30A6, LY6E, LRP11, NID1, LMBRD2, CLDND1, CCL5, GRINA, CMIP, DCP1B, ZNF181, USP22, TCL1A, ZC3H7B, IST1, SLC7A6, VPS29, SLC43A3, CHL1, P2RY8, RPL38, SERPINI1, PDCD6, MBTPS1, RPS2, TRAF3, GOLGA7, ISG15, LGALS3BP, LCP1, HNRNPK, FTL, ZBED4, DNAH14, TMSB4X, TGOLN2, CD37, CCND1, LRRC8A, GFM1, CCT6A, TLE5, PSME3, RNF167, FUT8, PI4K2A, PLOD3, P4HB, HLA-DOB, PDIA4, ITIH2, RSL1D1, CD99, SFPQ, TMED9, TNFSF4, IL13RA1, SLC39A10, STX7, ACTN4, PIK3R1, RPL6, NEDD4L, CD58, STEAP3, PDAP1, NPLOC4, RGS19, CR1, SLC19A1, VAMP7, CX3CL1, RPS28, HLA-B, COL2A1, MAN1A1, ALDOA, FHL1, TPD52, ITGAM, ATP5F1A, RAN, NRXN2, PIK3R4, FCRL3, AGA, HLA-DQA1, PITPNB, S1PR4, IL1R2, TAX1BP1, CPM, TMOD3, NAGLU, RTCB, DSG2, SEMA4B, TMEM131, TNFRSF19, TMEM59, RPL30, HSP90B1, SIGLEC5, HLA-A, RPL26, ITCH, ZDHHC17, CYP20A1, UBE2N, HLA-DPA1, ITM2A, VPS45, ITGAL, MTHFD2, RAB5A, U2SURP, CHSY1, PABPC1, GOT2, NCSTN, SERF2, PRDX1, CTNNB1, B4GALT3, PLXNA1, ADAM9, COL1A1, HAPLN3, B3GAT3, SLC71A2, SLC3A2, APOM, TUBB2A, SLC43A2, CRIM1, GDF11, MTR, VANGL2, CD84, GOLM1, TGFBR1, SORL1, SLC38A2, GSK3B, AHCYL1, ENTPD1, AP1B1, DNAJB1, ALCAM, H1-5, JAK1, HLA-DRB1, CTSD, JAK2, RALA, MAP1LC3B2, SPTLC1, RPS9, TNFAIP3, HLA-DQB1, YBX1, GLG1, CNDP2, MDH2, CAB39, ENO1, TNFRSF17, RAB11FIP1, RPS29, HSP90AA1, UBQLN1, RPL21, TIMP3, PMS1, GJC1, MT-CO2, GRN, RPL35, ERO1A, DCBLD2, MS4A1, PTPRC, CALCOCO2, MIB1, PRDX2, GNA13, SLAMF7, ROR1, YIPF3, LRP6, GAPDH, ARHGAP1, QSOX2, FZD3, CPNE1, BST2, CYRIB, SLC25A5, C4A, APPL1, MEF2A, PPP1CA, SLC2A3, VCAM1, SFT2D1, ANXA5, STAM2, IGF2R, DNASE2, SERPINA9, PGD, RNF13, PTGER4, RPS15, VPS4B, CD63, USP8, LAMP2, TLR7, PCSK7, PSMD4, ATP5MG, HLA-F, HSPD1, HNRNPA1, INSR, FIS1, RPS16, CHTF8, GNPTAB, RPL36, C11orf24, NECAP2, PLA2G7, CYLD, LDHA, IGLL1, CALU, CTSC, RPS11, KIF5B, SLC7A5, CLPP, GRIK4, ATP11B, FGFR1, GPC6, HEXB, RELT, DAAM1, QSOX1, AP3M1, TMX3, TLR10, SRP9, S1PR2, PSMD8, HSPA1A, BAG5, HNRNPA2B1, MFGE8, CRKL, SIT1, TRAP1, PDIA3, SEC24A, SNX6, PECAM1, CXCL9, RAC1, GNAI2, IFNAR2, HSPA13, CTSS, RPL19, IGL, TOP1, PTPRCAP, VPS35, OBSCN, ATP5IF1, CXCR4, TMEM171, FCRL5, COX7C, USP13, PPP2R5D, NDFIP1, GNAS, STX16, UQCRB, SP9, MAN2A1, TMX1, CLSTN1, DLD, SCCPDH, CLCN3, IL3RA, CYP4B1, ABRACL, DAPP1, GOLT1B, CERK, ELAPOR1, UBE2D2, CADPS2, LGR4, UBE2D3, CD48, LAPTM5, TIMP2, RPLP2, PDCD5, SEPTIN9, NECTIN1, ACVR1B, POLR2A, TGFB1, WDR81, NCOA4, GALNT1, LNPEP, ACVR2A, TUFM, M6PR, NPC2, IFNAR1, STAT5A, NOTCH1, SQSTM1, CTPS2, ATP1B3, GCSAM, H2AC6, LY75, ATP6AP1, RPL13, HSPA5, CD46, H4C11, CCR10, SLC37A3, RPS26, HLA-DPB1, FTH1, MRPL13, COX6C, CHST7, STIP1, BTG3, MOB3A, HPSE, LAMTOR3, SEC62, PPP5C, ABHD14A, SLC38A1, RAB8B, LAMTOR1, HS3ST1, ABHD3, MGAT4B, PRDX5, SLCO4A1, S100A11, RNF19A, IL27RA, DDB1, CDH2, CELSR1, RPS21, CCDC112, NAGPA, CALM2, CCS, POLR2M, GINM1, RPS18, ID2, SERPINB1, ZNRF2, PAM, ZDHHC9, PPP2R2A, CTSA, PZP, PGK1, PDCD6IP, IMP3, TCF4, PPT1, IKBKE, XPR1, CCR7, PCDHGC3, PI4K2B, CD81, LRRN1, HLA-DRA, STAT1, OSBP, LMAN1, IRAG2, HSP90AB1, TOR4A, LRP12, RPS4X, CHST11, PPM1L, CSNK2B, PLCG2, LRRC8C, ANKRD33B, SEMA4A, FCRL2, RPS25, PDGFRB, ST13, PARP9, RAC2, AIMP2, CADM1, SLC2A14, ALDH9A1, STOML2, MFNG, SELL, UGCG, KIDINS220, SLC1A5, PSMA2, PLVAP, GALNT7, COCH, ST8SIA4, ST3GAL4, FLOT2, UBE2L3, NUP155, FXYD5, RPS13, CR2, PLEK, ATP6AP2, ABCC1, SH3GL1, CCT2, NRAS, LY9, DLGAP4, CUL4A, HIGD2A, TNFSF9, AEBP1, PLD3, RNF149, RAB8A, CCT3, CCT4, SEMG2, LTBP1, DGCR2, TENM3, GALNT14, LIPA, PRCP, DNAJA2, OR5B12, BPNT2, CPD, GTF2H2, CALR, MCOLN2, ATP8A1, CSPP1, TFG, CDC50A, ABCA1, LAMP5, MAN1A2, STUB1, GABARAPL2, PSMC3, PODXL, EEF1B2, THBS1, CEP131, EXTL2, DECR1, ABCE1, HBE1, ST3GAL1, VPS28, ARHGAP15, ANKRD35, SPOCK2, CRYAB, MYH9, IL4R, ACTC1, FCGR2B, HLA-C, F8, PLA2G2D, PRR18, ABHD17B, TOR1B, LDHB, RYK, RAP1B, TMC6, PSMC5, IFI30, STMN3, RAB5C, STX10, RABGAP1, GPR107, DSTN, STAT3, TPT1, NDUFB3, PCDHGB4, TIMP1, PLEKHB2
